Source: Rummagene, which extracts columns of genes from supplementary tables. Genes are given as human symbols even where the study used another organism, and not in the table's order.

Genes (35): ABCC8 ADCY4 ALDH1A2 BACH1 CARD8 COL18A1 DDOST DIMT1 DMGDH GOPC GRIK1 HBE1 HBG2 JMY KCNJ11 KIF17 KIF2A LDLR LIPC LTB4R MAP3K11 MMP26 MT1A OR51A7 PINK1 PPIL2 ROS1 SIPA1 SLC19A1 SLC9B1 SLC9B2 SPC24 ZNF114 ZNF613 ZNF649
Column: pone.0193515.s006.xlsx-Sheet1-Gene
Caption: we also report the DisGeNET score that indicate strength of the gene-disease association in **S4 Table**  Genes-SNP-gene structure.The table shows genes that overlap with other genes and they have in common one or more T2DM GWAS SNPs. Evidence is reported for the DisGeNET score and PubMed ID of the gene involved in T2DM.(XLSX)  Click here for additional data file

Genes (6): APOB FTO GCKR LPL PPARG TCF7L2
Column: pone.0193515.s007.xlsx-Sheet1-Gene
Caption: insulin, triglyceride, and cholesterol. The complete results of the gene-environment interactions are reported in **S5 Table**  Significant gene-environment interactions, as mined from CardioGxE.(XLSX)  Click here for additional data file

Genes (174): ABCC8 ADAMTS12 ADAMTSL1 ADGRB3 AKAP13 ALMS1 ALX4 ANO3 APOB APOLD1 ARHGAP26 ARHGEF38 ASTN2 ATP8A1 ATP8B4 BACH1 BNC2 BORCS5 BRIP1 BTG1 C12orf75 CALM2 CARD8 CCDC138 CCDC170 CDA CDKAL1 CHPT1 CHSY3 CLEC1A CNTN1 COA1 COL24A1 CPED1 CPQ CREB1 CSMD1 CTNNBL1 CYTIP DAAM1 DCAF6 DIMT1 DISP1 DLG2 DMGDH DMXL2 DNAH6 DST ENDOD1 ENPP1 ERCC6L2 ESRRB ESRRG EXT2 FADS2 FBXO11 FOXO1 FTO GALNT13 GOPC GPC5 GPR20 GRB10 GRIP1 GTF2E1 HBG2 HELZ HIPK2 HPSE2 IDE IFT80 IL4 IQCH IQGAP1 ISCU ITIH5 JAK2 JAZF1 JMY KALRN KCNB1 KIAA1217 KIF16B KIF1B LACC1 LIPC LPL LTB4R LXN MAP3K8 MAPK10 MARCHF1 MBD2 MS4A14 MS4A7 MSH6 MTHFSD MYOM1 NCR3LG1 NDUFS4 NIBAN1 NLGN1 NOM1 NOTCH2 NPHP4 NRCAM OR51E1 P2RY12 P3H2 PARP1 PCDH9 PDE4B PDE8B PDLIM5 PEPD PEX11A PGD PHF11 PHLDB1 PIAS2 PLEKHG7 PPA2 PPARG PPP4R1 PRDM6 PRRC2B PTGER3 PXDNL RAB36 RBM18 RBM19 RBMS3 RGS6 RIMS2 RORA RPP30 SCLY SEC31B SFMBT2 SGCG SH3YL1 SIK2 SIL1 SLC15A5 SLC20A1 SLC44A3 SLC44A5 SLC67A2 SLC9A9 SPC24 SPECC1 SPTLC3 ST3GAL1 TANGO6 TBC1D5 TBC1D7 TCF7L2 TMEM135 TMEM182 TMEM87A TMF1 TRHDE TSPAN8 TTLL5 UNC5C USP12 VSIG10 WDR93 YLPM1 ZC3H12C ZFP30 ZFYVE28 ZNF114 ZNF239
Column: pone.0193515.s008.xlsx-Sheet1-Gene_Symbol
Caption: we selected the genes from cis-eQTLs with a p-value minor and egual of 0.05 (**S6 Table**)  Significant genes detected in the cis-eQTLs database with positive effect size in adipose, liver, pancreas and skeletal muscle tissue.(XLSX)  Click here for additional data file

Genes (163): ABCA4 ABCC9 ABCG2 ABO ACADVL ACHE ACSL1 ADCY5 ADIPOQ AK5 ALDH1L1 ALK ATG5 ATP11A ATP2A2 ATP2A3 ATP6V0A2 AUH BCL2 BCL9 BDKRB2 BECN1 BET1L BRAF CACNA1G CACNA2D3 CARD9 CDH3 CELSR1 CERS2 CFTR CLN8 CNIH2 COX6C CPS1 CPSF2 CR2 CRY2 CTBP1 CYP2C8 CYP2E1 DAPK1 DARS1 DGAT1 DLG4 DNER EIF2AK2 ELMO1 EXOC6 EYA2 FADS1 FBXL7 FEN1 FMO4 FN3KRP G6PC2 G6PD GABRA4 GAS2 GAS6 GATAD2A GCK GCNT1 GIPR GNA15 GNL3 GRK5 GYS2 H4C3 HECW1 HGF HGS HK1 HMGA2 HNF1A HS6ST3 HSD17B12 HSF1 IGF1 IKZF1 IL23R INMT INS ISCA2 JMJD1C KCNQ1 LAMA1 LEPR LPA LPAR3 LPIN2 LRFN2 LRP12 LSAMP LTBP2 MADD MAPK14 MCM6 MRM3 MRPL12 MSH3 MTNR1B MYH14 NECTIN2 NPC2 NR1H3 OAS1 OSBPL1A PAK2 PBRM1 PDE3B PHB2 PHGDH PLCE1 PLEKHA1 PLG PON2 POU5F1 PPARD PROX1 PSMD6 RAI1 RARB RASGRP1 RFC1 RGS7 RHOU RNF6 RPGRIP1L RPS6KA1 SCNN1B SENP1 SETDB1 SHB SLC22A1 SLC2A2 SLC2A9 SLC6A12 SLCO4C1 SNAPC4 SPC25 SPTA1 SSR1 ST6GAL1 STARD10 SYK TET3 TGFBR3 TLE1 TMPRSS6 TNC TNRC6A TOMM40 TP53INP1 TPST1 TRMT9B TTLL8 USP4 VDR VEGFA WNT7B YIF1A ZNF347
Column: pone.0193515.s003.xlsx-Sheet-Gene_ID_1; pone.0193515.s003.xlsx-Sheet-Gene_name_1
Caption: list of genes and pathways related to the 757 SNPs as Supplemental material in **S1 Table**  T2DM SNPs from the GWAS Catalog.The 757 T2DM SNPs retrieved from the GWAS Catalog reported with genes and pathways found using the workflow described in this study.(XLSX)  Click here for additional data file

Genes (125): ABCA1 ABCA4 ABCG1 ABCG2 ACADVL ACHE ACSL1 ADCY5 ADIPOQ ALDH1L1 ARAP1 ARHGAP22 ATG5 ATP11A ATP2A2 ATP2A3 ATXN2 BCL2 BCL9 BDKRB2 BECN1 BET1L BRAF CACNA1G CARD9 CD81 CDH3 CFTR COMMD7 CPS1 CRY2 CSNK2A2 CTBP1 CYP2C8 CYP2E1 DAPK1 DARS1 DGAT1 DLG4 DNER DOCK5 EIF2AK2 ELMO1 ERAL1 EXOC6 FADS1 FAF1 FEN1 FMO4 GAS6 GCC1 GCK GCNT1 GLP2R GNA15 GRK5 GYS2 H4C3 HAS2 HAUS2 HFE HGF HGS HK1 HLA-DQA1 HNF1A HNF1B IGF1 IKZF1 INS KCNK17 LEPR LIMK2 LPA LPIN2 LTBP2 MADD MAPK14 MCM6 MTNR1B MYH14 NDUFAF6 NECTIN2 NR1H3 NRXN3 OASL OPRM1 PAK2 PDE1C PDE3B PLCE1 PLG PPARD PROX1 PSMD6 RARB RASGRP1 RPS6KA1 SETD5 SETDB1 SLC20A2 SLC22A1 SLC22A3 SLC2A2 SLC67A1 SRRT ST6GAL1 ST6GALNAC3 SULT4A1 SYK TGFBR3 THADA TLE1 TMPRSS6 TNC TNRC6A TOMM40 UBE3C UNC5D VDR VEGFA VPS26A WNT5B WNT7B YKT6
Column: pone.0193515.s003.xlsx-Sheet-Gene_ID_2; pone.0193515.s003.xlsx-Sheet-Gene_name_2

Genes (91): ABCA1 ABCB9 ABCG1 ACADVL ACHE ACSL1 ADAMTS18 ADCY5 ADIPOQ ALK ATG5 ATP11A ATP2A2 ATP6V0A2 ATXN2 AUH BCL2 BECN1 BRAF CCT3 CDH13 CNIH2 CRHR2 CRY2 CSNK2A2 CYP2E1 DNER ELMO1 ERAL1 EXOC6 FAF1 FBXL7 FGF14 G6PD GCC1 GNA15 GRK5 GYS2 H4C3 HGF HK1 HLA-DQA1 HLA-DQB1 HNF1A IGF1 IL23R INS-IGF2 INTS8 JADE2 KCNK16 KCNQ1 LEPR LIMK2 LPAR3 MCM6 MYO9B MYSM1 NR1H3 OASL OPRM1 PAK2 PCSK2 PDE1C PFKM PHGDH PLXNA4 POU5F1 PPARD PRC1 PSMD6 RASGRP1 ROR2 RPS6KA1 SHB SLC22A12 SLC22A3 SLC24A4 SLC2A2 ST6GAL1 ST6GALNAC3 SYK TGFBR3 TLE1 TLE3 TNC TP53INP1 VDR VEGFA WFS1 WNT5B ZMIZ1
Column: pone.0193515.s003.xlsx-Sheet-Gene_ID_3

Genes (92): ABCA1 ABCB9 ABCG1 ACADVL ACHE ACSL1 ADAMTS18 ADCY5 ADIPOQ ALK ASB3 ATG5 ATP11A ATP2A2 ATP6V0A2 ATXN2 AUH BCL2 BECN1 BRAF CCT3 CDH13 CNIH2 CRHR2 CRY2 CSNK2A2 CYP2E1 DNER ELMO1 ERAL1 EXOC6 FAF1 FBXL7 FGF14 G6PD GCC1 GNA15 GRK5 GYS2 H4C3 HGF HK1 HLA-DQA1 HLA-DQB1 HNF1A IGF1 IL23R INS-IGF2 INTS8 JADE2 KCNK16 KCNQ1 LEPR LIMK2 LPAR3 MCM6 MYO9B MYSM1 NR1H3 OASL OPRM1 PAK2 PCSK2 PDE1C PFKM PHGDH PLXNA4 POU5F1 PPARD PRC1 PSMD6 RASGRP1 ROR2 RPS6KA1 SHB SLC22A12 SLC22A3 SLC24A4 SLC2A2 ST6GAL1 ST6GALNAC3 SYK TGFBR3 TLE1 TLE3 TNC TP53INP1 VDR VEGFA WFS1 WNT5B ZMIZ1
Column: pone.0193515.s003.xlsx-Sheet-Gene_name_3

Genes (61): ADAMTS18 ADIPOQ ANK1 ARHGAP18 ATG5 ATP1A4 ATP2A3 BCL2 BDKRB2 BRAF CD81 CDH13 CFTR CRHR2 CSNK2A2 CYP2E1 DGAT1 ELMO1 G6PD GATAD2A GNA15 H4C3 HGF HK1 HLA-DQA1 HNF1A IGF1 INS-IGF2 KCNK7 KCNQ1 LIMK2 LIMS2 LPAR3 LPIN2 MACF1 MTNR1B NMU NR1H3 PAK2 PFKM POU5F1 PSMD6 ROR2 RPS6KA1 SLC22A1 SLC26A9 SLC2A2 SSR1 ST6GALNAC3 SULT4A1 TLE3 TNC USP4 VDR WDR19 WFS1 WNT5B WNT7B YKT6 ZMIZ1 ZNF665
Column: pone.0193515.s003.xlsx-Sheet-Gene_ID_4

Genes (62): ADAMTS18 ADIPOQ ANK1 ARHGAP18 ASB3 ATG5 ATP1A4 ATP2A3 BCL2 BDKRB2 BRAF CD81 CDH13 CFTR CRHR2 CSNK2A2 CYP2E1 DGAT1 ELMO1 G6PD GATAD2A GNA15 H4C3 HGF HK1 HLA-DQA1 HNF1A IGF1 INS-IGF2 KCNK7 KCNQ1 LIMK2 LIMS2 LPAR3 LPIN2 MACF1 MTNR1B NMU NR1H3 PAK2 PFKM POU5F1 PSMD6 ROR2 RPS6KA1 SLC22A1 SLC26A9 SLC2A2 SSR1 ST6GALNAC3 SULT4A1 TLE3 TNC USP4 VDR WDR19 WFS1 WNT5B WNT7B YKT6 ZMIZ1 ZNF665
Column: pone.0193515.s003.xlsx-Sheet-Gene_name_4

Genes (39): ABCA1 ABCG1 ACHE ANK1 ARAP1 ATG5 ATP1A4 ATP2A2 ATP2A3 BRAF CCT3 CYP2C8 FGF14 G6PC2 G6PD GABRA4 GLP2R GNA15 GYS2 H4C3 HGF HK1 HNF1A IGF1 KLHL2 NMU PAK2 PAX4 PPARD PSMD6 ROR2 RPS6KA1 SLC13A3 SLC2A2 SPTA1 SVIP TGFBR3 TRDN ZNF775
Column: pone.0193515.s003.xlsx-Sheet-Gene_ID_5

Genes (39): ABCA1 ABCG1 ACHE ANK1 ARAP1 ATG5 ATP2A2 CCT3 CSNK2A2 CYP2C8 FGF14 G6PC2 G6PD GABRA4 GLP2R GNA15 GYS2 H4C3 HGF HK1 HNF1A IGF1 KLHL2 LRFN2 LTBP2 NMU PAK2 PAX4 PPARD PSMD6 ROR2 RPS6KA1 SLC13A3 SLC2A2 SPTA1 SVIP TGFBR3 TRDN ZNF775
Column: pone.0193515.s003.xlsx-Sheet-Gene_name_5

Genes (29): ACADVL ADIPOQ ATP2A2 ATP2A3 BCL9 BRAF DNER FAF1 FGF14 GNA15 HGF HGS HK1 HNF1B IGF1 MTNR1B NR1H3 OPRM1 PFKM PPARD PSMD6 RPS6KA1 SLC22A11 SLC2A2 SPTA1 SYK TAOK3 TNC UBE2E2
Column: pone.0193515.s003.xlsx-Sheet-Gene_ID_6; pone.0193515.s003.xlsx-Sheet-Gene_name_6

Genes (20): ABCA1 ATP2A2 BCL2 BRAF CACNA2D3 G6PD GLP2R GNA15 HGF HGS IGF1 KCNK7 KLHL2 NR1H3 PFKM PPARD RETN RPS6KA1 SLC22A16 TLE3
Column: pone.0193515.s003.xlsx-Sheet-Gene_ID_7

Genes (20): ABCA1 ATP2A2 BCL2 BRAF CACNA2D3 FGF14 G6PD GLP2R GNA15 HGF HGS IGF1 KCNK16 KCNK7 NR1H3 PFKM PPARD RPS6KA1 SLC22A16 TLE3
Column: pone.0193515.s003.xlsx-Sheet-Gene_name_7

Genes (15): BEST3 BRAF CYP2C8 GIPR GYS2 H4C3 HLA-DQA1 HNF1B IGF1 OPRM1 SLC22A3 SLCO4C1 TGFBR3 TNC TRDN
Column: pone.0193515.s003.xlsx-Sheet-Gene_ID_8; pone.0193515.s003.xlsx-Sheet-Gene_name_8

Genes (9): ATP2A3 CRHR2 DNER FGF14 GABRA4 HGF LPAR3 MCEMP1 RETN
Column: pone.0193515.s003.xlsx-Sheet-Gene_ID_9; pone.0193515.s003.xlsx-Sheet-Gene_name_9

Genes (5): BDKRB2 CACNA2D3 IGF1 PPARD TNC
Column: pone.0193515.s003.xlsx-Sheet-Gene_ID_10; pone.0193515.s003.xlsx-Sheet-Gene_name_10

Genes (27): ADCY4 APOB CALM2 CHUK CREB1 EGFR FOXO1 GNG2 GNGT1 ITCH JAK2 LDLR LPL MAP3K1 MAP3K8 MAPK10 NCOA6 NFATC2 NFKB1 PARP1 PPARG PPP2R5E PPP3CA PRKCA PRKCE SMAD3 TGFBR1
Column: pone.0193515.s004.xlsx-Sheet1-Gene
Caption: explored the gene-disease association in T2DM using DisGeNET, and we summarized the findings in **S2 Table**  Highly connected genes.The table lists 27 genes with a pathway connection higher than ten, and if the gene is positioned in the core of the main SNP-gene-pathway network. Evidence of gene-disease association and relative strength score from DisGeNET database are reported.(XLSX)  Click here for additional data file

Paper: PMC5884486
